Paper: PMC10239105
Gene lists read by software from the paper's tables and supplementary files (Rummagene). Names were converted to human gene symbols, whatever the organism studied; row order is not kept.

Column: 12888_2023_Article_4896.nxml--Inflammatory_cytokines; 12888_2023_Article_4896.pdf-3-Inflammatory
Caption: factor levels among the three groups, the results showed that serum IL-1β (F = **2**)  Comparison of plasma inflammatory factors among the three groups(n = 40)IFNγIL1IL1βIL2IL6TNFαCRPVEGFIL15IL16
Genes (7): IL6, VEGFA, IL16, IL15, CRP, IL2, IL1A
